Paper: PMC7494928
Gene lists read by software from the paper's tables and supplementary files (Rummagene). Names were converted to human gene symbols, whatever the organism studied; row order is not kept.

Column: 41598_2020_72099_MOESM3_ESM.xlsx-Significant-Unnamed_9
Caption: methyltransferase I (DNMT1) and the histone methyltransferase, enhancer of zeste homolog 2 (EZH2) (Tables **S7**)  Supplementary Table S7
Genes (181): ADGRG7, AEBP1, AGK, AGTR1, AMT, APCS, ARHGEF25, ARMC1, ASPDH, ATP2B1, ATP6V1G3, BBS2, BCL2L1, BRF2, BTK, C2orf15, C5orf22, CALHM1, CALHM5, CATSPERE, CCDC8, CCNA1, CD200, CD8A, CDCA7, CHRDL1, CIRSR, CNTLN, COX8C, CPS1, CPXM1, CR2, CRBN, CUL2, DCAF8, DCLK3, DKK2, DYNLT5, ECHDC3, EDIL3, EMC10, ERICH3, EXOSC8, EYA3, EZH1, FAM170A, FBXO48, FH, FOXN3, FTO, GAB1, GGT7, GIMAP1, GKN1, GLI2, GTSF1, GZMB, H2AC7, HEATR5B, HMCN1, HTRA3, INA, INSYN1, ITGB3, ITPRIP, JUNB, KERA, KIF3B, KIF3C, KIFBP, KLK1, KLRG1, KPNA3, LAMB1, LAMC2, LARP4, LAT2, LMAN1L, LRRC46, LTO1, MAGEA11, MCCC1, MCM6, MCOLN3, MTARC1, MX1, MYH2, MYOM2, NAT9, NCAN, NFIL3, NIFK, NMNAT1, NOL4L, NR1H3, OR10V1, OR2T1, OR2W3, OR4X2, OR51F1, OR51F2, OR51G1, OR51S1, OR56A3, OR5A2, OR6N2, PACRGL, PAF1, PALM2AKAP2, PAN2, PCK1, PDZRN4, PEX19, PIGV, PKM, PLAA, PPAT, PPP3R2, PRKACB, PRND, PROKR2, PTPN11, PTPN21, PTPN22, PTTG1IP, RAB39A, RBFOX2, RBM10, RDH8, RESF1, RHNO1, RNF133, RNF149, RTL9, SEZ6L, SHROOM1, SLC10A4, SLC17A7, SLC22A23, SLC2A3, SLC45A3, SLCO4C1, SMR3A, SNAPC1, SPMAP1, SPOCK3, SPTY2D1, SSTR3, ST18, STYK1, SUSD1, TACC1, TAF13, TAGLN, TCEA2, THEM4, TIGD6, TMBIM6, TMEM196, TMTC2, TRAPPC2L, TRIM4, TRIM7, TRPV4, TRRAP, TSHR, TSLIG2, TSPAN17, UBE2J1, UQCC3, WDR47, WDR89, WNT4, ZBTB17, ZFYVE27, ZG16B, ZHX2, ZNF134, ZNF41, ZNF530, ZSCAN29

Column: 41598_2020_72099_MOESM3_ESM.xlsx-Significant-Unnamed_13
Caption: methyltransferase I (DNMT1) and the histone methyltransferase, enhancer of zeste homolog 2 (EZH2) (Tables **S7**)  Supplementary Table S7
Genes (164): ABTB3, ACSBG1, ADAM30, AFG2B, AGK, AMT, ANKEF1, APCS, ARID3A, ATP2B1, BAG3, BBS10, BCL2L1, BCS1L, BDKRB1, BIRC2, BMP7, C2orf15, C3orf70, CAMK2D, CARMIL3, CDC45, CHRNG, CHST6, CHST8, CMA1, CNTLN, COX8C, CPS1, CPXM1, CUL2, CYP4F22, DCAF8, DCLK3, DRC7, DYRK4, EDIL3, EPB41L5, EPOR, ESX1, ETFB, EYA3, F12, FBXO48, FGL1, FH, FTO, FUCA2, GAB1, GATA2, GDF15, GIMAP1, GKN1, GTSF1, GZMB, H2AC7, HCLS1, HEATR5B, INPP4B, ITPRIPL2, JUNB, KAT6B, KEAP1, KEL, KHK, KIF3C, KLHL4, LANCL2, LRCH1, LTO1, MAGEA11, MBLAC1, MCOLN3, MINDY1, MX1, MYH2, NBAS, NCAN, NDC80, NDE1, NFATC1, NFIL3, NIFK, NOL4L, NR1H3, NR3C2, NRROS, NRXN1, NUP62, NUP85, OR10G8, OR10K1, OR1A1, OR2T1, OR4X2, OR51B2, OR52H1, OR5B12, OR9A4, OR9I1, PAF1, PALM2AKAP2, PCBP3, PDZRN4, PGLYRP3, PIGV, PIK3CD, PLAAT5, PMEPA1, PMFBP1, PNPLA5, PPP1R13L, PRKACB, PROKR2, PRR5L, PTPN11, PTPN14, PYCR3, RAB39A, RBM10, RNF133, SALL3, SHROOM1, SIGLEC8, SLC10A4, SLC12A5, SLC13A5, SLC17A7, SLC18A1, SLC22A23, SLC37A2, SLC6A15, SLC7A6, SLCO4C1, SMR3A, SPEM2, ST18, STAT2, SUSD1, SV2C, TAF13, TBX22, TCEA2, TCN2, TEX101, THBS2, TMBIM6, TMED9, TMEM196, TRIM22, TRIM7, TRPC5, TRPV4, TRPV5, TTC8, TTF1, UBE2J1, UNC45B, UQCC3, WFDC5, WNT4, ZBTB7B, ZMYND8, ZNF549

Column: 41598_2020_72099_MOESM3_ESM.xlsx-Significant-Unnamed_17
Caption: methyltransferase I (DNMT1) and the histone methyltransferase, enhancer of zeste homolog 2 (EZH2) (Tables **S7**)  Supplementary Table S7
Genes (461): ABCF1, ACTL6B, ADAMTS2, ADAMTS8, ADCY1, ADCY5, ADCYAP1, ADGRG2, ADHFE1, ADRA1D, AGL, AGTR1, ALK, ALKAL1, AMER3, AMHR2, AMPH, ANKRD30BL, ANKRD34C, ANOS1, ANP32B, ANXA8L1, ARHGDIG, ASCL1, ASPG, AVPR1A, BAIAP3, BANF2, BARX1, BHLHE22, BHLHE23, BMP3, BPI, C11orf21, C12orf56, C1QL2, C1orf115, CA4, CACNA2D3, CACNB2, CACNG3, CACNG4, CADM2, CALB1, CAMK2B, CAMKV, CAPN11, CATSPERT, CBLN2, CCDC6, CD34, CDH22, CDH8, CELF1, CELF4, CFAP65, CHAT, CHFR, CHGA, CHGB, CHODL, CHRNA3, CHRNA4, CHRND, CHRNG, CHST8, CKB, CLIC2, CLMP, CLVS2, CNGA3, CNN2, CNTN1, COL16A1, COL19A1, COL21A1, COL5A1, COLEC12, COX6B2, CPLX2, CRABP2, CRHR2, CRISPLD1, CRMP1, CSDC2, CTNND2, CUX2, CXCL12, CYP26B1, CYP4F22, DBX1, DBX2, DCLK1, DEUP1, DGKK, DIS3L, DLK1, DLX5, DOK6, DPP10, DRD2, DRD5, DSCAM, DUS3L, DUSP18, EDNRB, EFCC1, EGR4, ELAVL3, ELOVL2, EPB41L3, EPGN, EPHA5, EPHA8, ERBB4, ETNPPL, EYA4, FAM110D, FAM171A2, FBN2, FBXO39, FGF3, FGF4, FILIP1L, FLT3, FLT4, FOLH1, FOSL1, FOXB1, FOXP1, FRMPD4, FSTL4, GABBR2, GABRA2, GABRA4, GABRA5, GALNT13, GALNT17, GALR1, GAS2, GDF6, GFRA2, GHR, GLRA3, GNAO1, GNG4, GORASP2, GPR12, GPR149, GPR22, GPR6, GPR83, GRIA2, GRIK3, GSX1, HAMP, HAPLN2, HBE1, HCN4, HECW1, HMGA2, HMGCLL1, HMX2, HOXA10, HOXA6, HOXA9, HRH3, HS3ST2, HS3ST4, HS6ST3, HTR1A, HTR1B, HTR1E, HTR2B, HTR4, HUNK, IGDCC3, IGF2, IGF2BP1, IGFBP6, IGLON5, IL9R, INHBB, ITGA8, ITGA9, JAKMIP1, JPH3, JUNB, KCNA7, KCNC1, KCNC3, KCND2, KCNG1, KCNH5, KCNH7, KCNJ4, KCNJ6, KCNK12, KCNK15, KCNK2, KCNK9, KCNQ1, KCNT2, KDR, KEAP1, KHDRBS2, KIF26A, KIF5C, KIRREL3, KLF13, KLK7, LAMA1, LCK, LHFPL4, LIN9, LRFN2, LRP3, LRRC3B, LRRC4B, LYPD5, MAPT, MATK, MCM7, MDGA2, METAP1D, MIDEAS, MLH3, MLNR, MMD2, MMP24, MT1E, MTMR7, MYH1, MYH11, MYH2, MYOCD, MYOD1, NALCN, NALF1, NCAN, NDRG4, NELL1, NEMP2, NETO1, NEUROD2, NEUROD4, NEUROG1, NGF, NINJ1, NKAIN3, NKAIN4, NKX2-4, NLGN4X, NMBR, NMNAT2, NOTCH4, NPAS4, NPFFR2, NPR3, NPTX1, NPTX2, NPY2R, NPY5R, NR0B1, NREP, NRG1, NSD2, NTF3, NTRK3, NTSR1, NXPH1, NXPH2, ONECUT3, OPCML, OPN1SW, OPRK1, OR4F16, OR4F3, P2RX2, P2RY11, PAK5, PAX1, PCDH7, PCDHGC3, PCMT1, PCSK2, PDE4C, PENK, PGM5, PGR, PHOX2A, PIP4K2C, PLD5, PLEKHA2, PLXNC1, PNP, POP1, POU4F2, PPP1R13L, PPP2R2C, PPP3R2, PRDM16, PRDX2, PRMT8, PRPF19, PRSS36, PSD, PSMC2, PTCHD1, PTPN20, PTPRN, PXDN, RAC2, RAI2, RAPGEF3, RASIP1, RAX, RBM11, REEP1, RELN, RFX6, RGS6, RIDA, RIPPLY2, RNF212, ROBO3, RPE, RPL7A, RSPO3, RUNX1T1, RYR1, RYR2, SCNN1G, SCRT1, SCTR, SDK2, SELPLG, SERPINA1, SERTM1, SF3B1, SF3B6, SFRP1, SFRP4, SGCZ, SH3BP5, SH3GL3, SHB, SHISA6, SHISA7, SHROOM2, SKOR1, SLC15A1, SLC18A2, SLC1A2, SLC24A4, SLC30A3, SLC32A1, SLC35F1, SLC35F3, SLC47A1, SLC6A1, SLC6A11, SLC6A15, SLC6A3, SLC6A9, SLC7A2, SLC8A3, SLC9A3, SLC9A4, SLIT3, SLITRK3, SMG8, SMIM43, SMOC2, SMPD3, SNAP91, SNCAIP, SNTG2, SORBS1, SORCS2, SORCS3, SPAG4, SPHKAP, SPTBN4, SRRM4, SSTR2, ST8SIA1, ST8SIA2, ST8SIA5, STAM, STXBP5L, SUSD5, SVEP1, SYNDIG1, SYT1, SYT10, SYT14, SYTL3, TACR3, TAFA4, TBX18, TCEA3, TCF7, TDRP, TEX47, TFAP2A, TIMP3, TINCR, TLE1, TM6SF1, TMEM108, TMEM132D, TMEM132E, TMEM150C, TMEM178A, TMEM196, TMEM215, TNFSF11, TNS3, TOX2, TP63, TPTE, TRIM37, TRIM71, TRPA1, TRPC6, TTC28, TUB, UBE2L3, UNCX, USE1, UTF1, VAT1L, VGLL2, VSTM2B, WNK3, WNT1, WNT3A, WNT7A, WT1, XKR4, ZBTB16, ZBTB18, ZFP28, ZFP36L1, ZFP82, ZFPM2, ZFR2, ZMAT5, ZNF135, ZNF169, ZNF229, ZNF341, ZNF385D, ZNF415, ZNF471, ZNF570, ZNF717, ZNF727, ZNF793, ZSCAN18

Column: 41598_2020_72099_MOESM3_ESM.xlsx-Significant-Unnamed_21
Caption: methyltransferase I (DNMT1) and the histone methyltransferase, enhancer of zeste homolog 2 (EZH2) (Tables **S7**)  Supplementary Table S7
Genes (351): AAK1, ABCG5, ABCG8, ACSF3, ACTG2, ACTR2, ACYP2, ADAD2, ADD2, ADORA2B, AFTPH, AKAP10, ALDH3A1, ALDH3A2, ALKBH5, ALMS1, ANKRD53, ANTXR1, ANXA4, APLF, APRT, ARHGAP25, ARHGEF33, ASB3, ASPRV1, ATL2, ATP2C2, ATP6V1B1, ATP6V1E2, AUP1, B3GNT2, B9D1, BANP, BCL11A, BMP10, BOLA3, C16orf95, C1D, C2orf42, C2orf78, C2orf81, CA5A, CALM2, CAMKMT, CBFA2T3, CCDC142, CCDC85A, CCDC88A, CCT4, CCT7, CD207, CDC42EP3, CDH15, CDKL4, CDRT15, CDRT15L2, CDRT4, CDT1, CEBPZ, CENPV, CEP68, CFAP36, CHAC2, CIBAR2, CIMIP6, CLEC4F, CLHC1, CNRIP1, CNTN3, COMMD1, COTL1, COX10, COX4I1, COX7A2L, CRIM1, CRIPT, CRISPLD2, CTNNA2, CTU2, CYBA, CYP1B1, CYP26B1, DCTN1, DEMA1, DGUOK, DHX57, DNAAF1, DNAAF10, DNAH6, DOK1, DQX1, DUSP11, DYNC2LI1, DYSF, EFEMP1, EGR4, EHBP1, ELAC2, EMC8, EML4, EML6, EMX1, EPAS1, EPCAM, EPN2, ERLEC1, ETAA1, EVA1A, EVPLL, EXOC6B, FAM161A, FANCL, FBXO11, FBXO31, FBXO41, FBXO48, FBXW10, FBXW10B, FEZ2, FIGLA, FLII, FOXC2, FOXD4, FOXF1, FOXL1, FOXN2, FOXO3B, FSHR, GALM, GALNS, GCFC2, GEMIN6, GFPT1, GKN1, GKN2, GLIPR1, GMCL1, GPATCH11, GPR75, GPR75-ASB3, GRAP, GRAPL, GTF2A1L, HAAO, HEATR5B, HK2, HNRNPLL, HS3ST3A1, HS3ST3B1, HSDL1, HTRA2, IL17C, INO80B, IRF8, JPH3, KCNG3, KCNG4, KCNK12, KIAA0513, KLHDC4, KLHL36, KRR1, LBX2, LGALS9B, LGALS9C, LGALSL, LHCGR, LLGL1, LOXL3, LRPPRC, LRRC75A, LRRTM4, M1AP, MAP1LC3B, MAP4K3, MAPK7, MBTPS1, MCEE, MCFD2, MDH1, MEAK7, MEIS1, MFAP4, MIEF2, MOB1A, MOGS, MON2, MORN2, MPHOSPH10, MRPL19, MRPL53, MSH2, MSH6, MTA3, MTHFD2, MTHFSD, MTIF2, MVD, MXD1, NAGK, NAT8, NCOR1, NDUFAF7, NFU1, NOTO, NRXN1, NT5C1B, NT5C1B-RDH14, OR11H1, OTX1, OXER1, PABPN1L, PAIP2B, PAPOLG, PCBP1, PCGF1, PCYOX1, PELI1, PEX13, PIEZO1, PIGF, PIGL, PKDCC, PLEK, PLEKHH2, PMP22, PNO1, PNPT1, POLE4, POTEH, PPM1B, PPP1R21, PPP3R1, PPP4R3B, PRADC1, PREPL, PRKCE, PRKD3, PROKR1, PRPSAP2, PSME4, PUS10, RAB11FIP5, RAB1A, RAD51AP2, RDH14, REG1A, REG1B, REG3A, REG3G, REL, RHOQ, RMDN2, RNF112, RNF166, ROBO2, RPS27A, RTKN, RTN4, SACK1G, SANBR, SEMA4F, SERTAD2, SFXN5, SHMT1, SIX2, SIX3, SLC1A4, SLC22A31, SLC38A8, SLC3A1, SLC47A1, SLC47A2, SLC4A5, SLC5A10, SLC7A5, SLC8A1, SMCR8, SNAI3, SNRNP27, SNRPG, SOCS5, SOS1, SPECC1, SPR, SPRED2, SPTBN1, SRBD1, SRSF7, STON1, STON1-GTF2A1L, STPG4, STRN, SUCLG1, TACR1, TAF1C, TBC1D26, TBC1D28, TEKT3, TEX261, TGFA, THADA, THUMPD2, TIA1, TIMCC, TLX2, TMEM17, TMEM178A, TMEM247, TMSB10, TOP3A, TPRKB, TRABD2A, TRAPPC2L, TRIM16, TRPV2, TSPYL6, TTC19, TTC31, TTC32, TTC7A, TVP23B, TVP23C, TVP23C-CDRT4, UBB, UGP2, ULK2, USP10, USP34, VAX2, VIT, VPS54, VRK2, WASHC1, WBP1, WDPCP, WDR35, WDR54, WFDC1, XPO1, ZC3H18, ZCCHC14, ZDHHC7, ZFP36L2, ZFPM1, ZNF286A, ZNF469, ZNF638, ZNF778, ZNG1A, ZSWIM7

Column: 41598_2020_72099_MOESM3_ESM.xlsx-Significant-Unnamed_25
Caption: methyltransferase I (DNMT1) and the histone methyltransferase, enhancer of zeste homolog 2 (EZH2) (Tables **S7**)  Supplementary Table S7
Genes (270): A2M, AADAC, ABCA8, ABHD18, ACTR3C, ADAM11, ADAM23, ADCY1, ADGB, AGFG1, AGL, ALDH3A2, AMDHD1, ANGPT2, ANKRD18B, ANO5, ANTXR1, ARMC6, ASB5, ASPNAT, ASTN1, ATG5, ATP2A2, AVPI1, B3GAT1, B9D1, BBS5, BCL10, BEGAIN, BRD10, BRSK2, BTD, C1QTNF6, C1orf115, C22orf23, C4orf33, C7orf25, CA6, CAAP1, CASP6, CCDC18, CCN5, CD200, CDC14C, CDH19, CDH7, CDK2AP2, CDK6, CDKN2AIP, CECR2, CENPW, CERS1, CFAP36, CFAP61, CHCHD7, CHMP1A, CHPT1, CHRNA6, CIDEC, CLIP1, CNTN1, COMMD1, COQ8B, COX7A2L, CPLX2, CTSL, CYBRD1, CYRIB, DBT, DCUN1D2, DDX50, DGKH, DHRS1, DIAPH1, DNM2, DOLK, DR1, EFNB2, EID3, EIF4EBP2, ELF2, ELF4, EMC8, EPGN, EYA4, FAM124A, FAM161A, FAM24B, FAM89B, FOXP4, G6PD, GABBR2, GABRA5, GATA4, GIP, GKN1, GPALPP1, GPBP1L1, GPC1, HACL1, HORMAD1, HRK, HSD17B14, HTR2B, HTRA1, IL17D, ING4, INO80B, INSL4, JAM3, KCNA2, KCNJ13, KCNN1, KLF13, KLF14, KLHL41, KYAT3, KYNU, LAMA1, LAMC3, LARP1B, LCOR, LHFPL4, LRRC63, LXN, MAGEA4, MBTPS2, MDGA2, MED16, MED30, MFF, MIGA2, MKNK2, MLIP, MORN2, MRPL53, MTF2, MYCT1, NDFIP2, NECAB2, NECAP2, NET1, NME4, NMI, NOM1, NOTCH4, NPAS1, NQO1, NR0B1, NRF1, NRG3, NSUN6, OLFM1, OR1J2, OR4Q3, OR5J2, OSGIN1, PARD6G, PARP12, PAX7, PCDHA10, PCSK2, PDE10A, PDE3A, PDK4, PEMT, PI15, PIAS4, PIR, PLEKHJ1, PPEF1, PRDX2, PREPL, PRPF38A, PSD4, PTGR1, PTPRE, R3HDM4, RAB33B, RAC2, RAD51, RALA, RAPGEF4, RASSF1, RBM17, REPIN1, RETREG1, RGS14, RHBDL3, RNF112, ROBO2, SAMD10, SASS6, SCARA5, SDIM1, SELENOF, SEMA3E, SGK1, SGSH, SLC10A7, SLC19A3, SLC22A17, SLC26A11, SLC35E3, SLC38A6, SLC38A7, SLC45A2, SLC47A1, SLC7A2, SMIM3, SNAP25, SNCB, SPATA33, SPATS2, SPRY3, SQSTM1, SRXN1, SUGT1, SUPT3H, SUSD5, SYP, SYT6, TAGLN2, TDRP, TFAP2A, THADA, TIE1, TIFA, TMBIM6, TMED5, TMEM102, TMEM165, TMUB1, TNPO1, TOMM7, TP53I3, TRIM23, TRIM56, TRIM58, TRMT13, TRPM3, TTC28, TUB, TUBA8, TUT7, TWIST2, TXNRD1, U2AF1, UBA6, UBAP1L, UBE2D3, UCHL3, UFM1, USP10, USP38, USP9X, VAMP5, VAX1, VAX2, VCPIP1, VEGFD, WDR37, WTAP, XG, YPEL4, ZDHHC6, ZNF283, ZNF536, ZNF624, ZNG1E
